Paper: PMC9993202
Source: Rummagene, which extracts columns of genes from supplementary tables. Genes are given as human symbols even where the study used another organism, and not in the table's order.

Column: PDIA-40-47945.nxml--mRNA
Caption: One-Step Kit, (Bioline, London, UK). The nucleotide sequence of the primers is shown in **Table 1**  Differences in the expression pattern of genes related to the wound healing process during the observation periodTGF-β1TGF-β2TGF-β3VEGF-AVEGF-BVEGF-CVEGF-DMMP-2MMP-8MMP-9MMP-7MMP-13TNF-αIL-1βFGF-2EFGCOL1A1COL1A2COL5A1TGF-αIGF1KGF-2
Genes (12): COL1A1 COL1A2 COL5A1 FGF2 GFM1 IGF1 MMP13 MMP2 MMP7 MMP8 MMP9 VEGFD
